Paper: PMC4822032
Source: Rummagene, which extracts columns of genes from supplementary tables. Genes are given as human symbols even where the study used another organism, and not in the table's order.

Column: ncomms11194-s8.xlsx-Sheet1-Top_20_differentially_translated_genes_identified_by_Xtail
Caption: Supplementary Data 7Top 20 genes identified by Xtail with the PC3 dataset
Genes (20): AHCY CRTAP EEF1A2 EEF1D EEF2 EIF3F EIF4B IPO7 PABPC4 RACK1 RPL13A RPL27A RPL28 RPL3 RPL32 RPL34 RPL37A RPS9 SLC25A6 VIM
